Paper: PMC6028037
Gene lists read by software from the paper's tables and supplementary files (Rummagene). Names were converted to human gene symbols, whatever the organism studied; row order is not kept.

Column: v1.xml-Table_1-Gene_Defect
Genes (11): SNAP29 AP1S1 GJB2 SRD5A3 GBA1 ALDH3A2 ARSL ELOVL4 SUMF1 DOLK VPS33B
